Source: Rummagene, which extracts columns of genes from supplementary tables. Genes are given as human symbols even where the study used another organism, and not in the table's order.

Genes (702): NT5E B3GNT3 PRDM1 IRX6 CABP7 F7 HTR1D PDE7B FA2H LGI2 SLC6A15 HSPA12A CCDC102B AHRR PTPDC1 MATN2 CEP295NL PTPRB INA RAB33A PAMR1 FAM107A NCF2 DNASE2 TRPM1 IQGAP2 SVOPL OLFML2A ANKEF1 KLHL32 PEX1 CASD1 TRIM36 SOX2 FBLN5 SERPINA5 C1GALT1 CDH6 SLC39A8 HABP2 PNMA3 PLA2G4A XKR8 DOCK8 HTRA1 NRXN2 HOXB9 IFI6 SERPINE1 JCHAIN TIAM1 MEDAG RCAN2 DCDC2 RASGEF1A PCDH7 MYOM3 CYTIP MAP3K5 MDGA1 HFM1 BCHE CXCL12 SAMD14 MCTP2 SUSD6 JAM2 BET1 TTYH1 MTPN TSPAN13 KIAA1549 CRABP2 RASEF MIOS LARGE2 ATP6V0A4 MAGED1 OAS1 CDO1 EFHC2 IHO1 LIPC IL20RA HIPK2 CIMAP1B TTC6 SLC7A5 SLC38A5 ALDH1A3 CARMIL3 DCHS1 ALDH1L2 KCNK1 SHISA2 FOXE1 AHR MATN3 TMEM200B SERPINA4 ZNF227 EPB41L3 STK33 SNX22 SNX13 LOX COPG2 SLC24A2 COL14A1 SIX3 CCDC122 ELMOD1 EPHA7 LRG1 TLR2 LRRK1 SLC25A43 KCNE4 ANXA4 WNT10B PGRMC1 FHL1 CCS PPP1R1A SH3BP5 SYT8 CACNG8 ZAR1 SPTBN5 HTATIP2 SERPINI1 KCNN2 EGR1 ZNF615 LMCD1 OLFML3 DLX5 LEF1 KCNH6 LRATD1 CYP51A1 ST3GAL1 SP4 TENT5B DLX6 CCN5 WNT11 DKK1 SPTLC3 LRRC10B OLFM4 ERRFI1 ANKAR KCND2 MEF2A MOXD1 VCAM1 GREM1 MPPED2 PRR33 MERTK SLC47A2 TMEM238 ROR1 BATF3 CLDN1 ZC3HAV1L ITGB5 ST8SIA3 FGD3 GBP1 CDK14 IGSF1 GIMAP2 GNAO1 SH3BGRL3 CAMK2B RHOU SMTNL2 ACSL6 TRABD2A SLC12A1 CFAP65 LRP4 TSPYL5 SSC5D GSDME RGS4 CREB3L2 ABCB1 LRRC3B FOXJ1 ANOS1 FST TRHDE RAB27B PRR18 FCGRT ALOXE3 DENND2A MYCN TMEM54 HASPIN ABCC9 AZIN2 ITGA4 EPHB3 ATP10A DLG4 EFNB3 EPAS1 FCRLB ITGB2 OSR1 POLR1F CHGB CRMP1 SDC3 SEZ6 LRRC7 IL6 NEFL RBM48 UTF1 PCOLCE2 PCDHGB7 PRKD1 WASF2 RIMS1 TGM1 ZNF532 DSP CFAP69 PDE9A SYT5 EXPH5 STYK1 TRANK1 ATF3 HMCN1 ZNF536 MAPK8IP2 A2M GTF2IRD1 DLG2 ANKMY2 SFRP1 SGCE MBNL3 ZNF616 KLC3 ZBTB7C ATP2A3 GRB10 SPATA18 PARD3B ICAM5 NR2F1 ANGPTL2 FOXQ1 UGT8 TGFBI S1PR5 BST2 CYTH4 NRCAM PAG1 NCF4 S1PR1 VASH2 CDK6 ADAMTS8 GRIN1 FAM114A1 FANCF CREB3L1 PGBD5 SOX17 DACT1 TMOD1 DTNA PFN4 ETS2 EPHB6 FOXA1 TRPV4 ZNF367 CRYAB PFKFB3 RHOBTB2 SLCO4A1 SLC25A40 FLVCR2 CTH C3 LGALS3 THRB DPYD DNAJA4 TMEM106B FLT1 KCNJ8 PPP1R14C PLEKHN1 GNB4 GPR15 LTC4S NKX6-1 TMEM40 TP53BP2 ATP2B3 SOWAHA SPTB ZNF548 LGMN FAM107B DTX1 EEIG1 TAGLN GGH HOXC13 TGFBR3L HRH1 PCYT1B PON2 EPHA10 CHCHD7 IFNLR1 NPR3 KHDRBS3 CTTNBP2 KCNK5 MMP1 SLC40A1 FAM47E BAIAP2L2 NPEPL1 SH3BP4 CAV1 MN1 ZNF600 MCAM SLC13A4 LEMD1 RCN3 TMEM139 ATOH8 GNG11 FHDC1 WDR64 GDF15 STK32A L3MBTL4 PTGER2 IL1RAP SEMA5A BEST1 NEB NPAS2 ICA1 GATAD1 LIPG PCDHB15 CACNA2D1 NPC1L1 ARL9 PCSK9 ABCA5 ADAMTS18 DDX60 CRPPA GPR68 SLC44A4 C1QTNF5 GLCCI1 FRRS1L ABLIM1 CDCA7L ARB2A TMEM132B FRY FAM162B ITPR1 TUBB3 NGEF CILP2 LOXL4 MSC ARHGAP31 TJP3 TMEM255B LEKR1 GABRA5 TFPI2 HKDC1 DHRS2 GPR153 CLDN10 TFAP2C BCO2 F2R CYP26B1 ERVMER34-1 ADGRG2 PID1 PTGER3 KIAA0040 NT5C SHROOM1 CDH8 PPFIBP2 PNMA8A ERICH5 SYCP2 ARRDC3 ZNF75D TEX26 MMP16 L1CAM BZW2 SMAD9 RUNDC3B COBLL1 ELAPOR2 DNHD1 ERICH3 COL24A1 DDX60L CHST3 SAMD9L HS3ST5 TBXAS1 RUNX2 CLMB ZC3HAV1 EFCC1 ARHGAP27 PCDHGA1 CTHRC1 CXCL14 LAT2 RUBCNL PRAG1 MGLL UPK3B KCTD12 CDH13 AKAP9 SLITRK5 CFAP73 GPC4 ETV1 KCNH4 TEAD2 ABLIM2 FBP1 HHIPL1 AOC1 APBA2 COCH PTGER4 MYO5B NACAD LRRN4CL SESN3 ALPL LIPH ANKIB1 MAP1A AGPS TRPM6 NKX2-8 NCALD S1PR3 SEMA3A UMAD1 CDK5R2 EDN1 POPDC1 SIM2 SLC6A3 RBFOX3 FBXO2 FZD1 RAPGEF5 ANKMY1 TNFRSF19 IGLON5 CPXM1 SLC17A4 ITGB8 ANKH FOS PHOSPHO1 PDE1C SORCS3 ADAM22 EBF4 THSD1 WNK3 IGSF9 USP51 ANO4 TIMP4 SH3YL1 LCORL PLB1 MX1 CALB1 C1orf21 PRAM1 MYO5C CASR MGAT3 FNDC5 SARDH SLC1A1 CHGA KCNV1 SRPX IGFBP2 CARD14 DMTF1 MFSD6 CDS1 INPP1 CADM3 LSP1 CKAP2 GALC SPOCD1 TMEM45B AGT KRIT1 TINAGL1 DOK5 PTGES SMIM5 DLL1 ACSS1 ZNF543 KRT19 RAD21L1 CADPS2 NALCN DPP4 KL STC2 GABRQ OCA2 NYNRIN AFAP1L2 COL12A1 MARVELD3 WNT7A ZNF229 GAK SPNS3 COXFA4 MYCBPAP TMEM151A COXFA4L3 MPL HRK FSTL5 SCUBE1 ZNF502 BSDC1 LRRN2 LYPD6 HDAC1 SNX31 DKK3 XK COL4A3 TPPP3 UBE2H FUCA2 PSAT1 CRB1 ALOX5 CNTN3 SCIN CISH CASP4 PENK HMX3 DTX4 SH3BGRL2 CRYM TBC1D30 FAM171B AEBP1 GLIS1 PHF14 SYN2 USH1G WIPF1 GABRA2 F8 FCAMR MC1R CYP27A1 ST8SIA1 SEM1 TRIM24 FOXRED2 AURKA FRZB CDKN2C BARX1 COL13A1 CLDN3 SEC11C PLAC9 SMIM1 ADAMTS16 RASGRF1 CAMTA1 IL1A MYL9 H2BC26 DNAJB13 ASNS CPVL NRP2 EPB41 KLHL14 RFX4 RPP25 BEND5 PIGV BDKRB2 ACHE COL5A2 SFRP4 HTR6 HOXA13 SH2D3C COL20A1 ABCA4 ABCA13 PARM1 PDE6B B3GNT5 PRRX2 FRMD1 KCNH3 NOTCH4 KLHL30 ZNF347 KITLG NTS ZCCHC12 DNAH11 TAL1 PLPPR4 NFATC4 TMEM59L RPA3 ARHGAP28 TRMT9B NPPB EDARADD PAPLN GAL MC3R PAQR5 RASAL1 CADM1 IGSF11 PPP1R9A CYP1B1 PAX2 EHD2 PNPLA3 PDK4 KCNE3 VPS50 ITGA6 SLC25A13 MMP7 LIMCH1 AQP1 AGO2 TFPI ADGRV1 ZNF423 ROBO2 THY1 SRI CCNB3 GATM C1QTNF1 CCDC149 APOC1 CDHR1 WNT5A RASL11A MSLN CYYR1 TRPM5
Column: 12985_2024_2557_MOESM5_ESM.xlsx-A_-_WT-mock-24h_vs_KO-mock-24h-Unnamed_1

Genes (922): EPHA7 CRPPA SNCB PFN4 DRC10 COXFA4 GABBR2 B3GNT5 PRKD1 OCIAD2 NPTXR KCNJ8 GJA3 SCIN PLCD3 ST8SIA1 SLC25A40 CDK14 RHPN1 ADRB1 GBX2 RGS9 ITGB2 ELAPOR2 GEM KCNH1 TGM1 C2orf72 C3 CCDC40 ZC3HAV1L FMO3 B3GALT5 CCDC180 ICAM5 VPS50 AMPD3 ESR1 ZNF616 BET1 DDC PDGFRL CA12 DRD4 PCARE PRR18 TIPE3 AKAP7 B3GNT3 OSBPL3 KLC3 BARX1 H2BC5 PDZK1 GAK IFNLR1 ECM1 GRIK2 HLA-DMB HDAC1 ODAD3 MAN1C1 ZNF682 LGI2 BARD1 FAM114A1 ARHGAP9 CILP2 NSD2 LRRC10B SNX31 USP18 ATP2B3 TSNAXIP1 CA11 GPR137C ATF3 BATF3 CYP4F12 DRC9 ZNF536 MAGI3 HJURP DLX6 SEMA5A NKX2-8 BST2 ABCA5 SRSF4 NREP LIPG ANOS1 TAGLN NGEF ETV1 FUCA2 HNMT PEX1 VGF NPAS2 GATM ADGRA2 SEC16B PTPRB CSRP2 SYT8 CYP27A1 PNMA8A LRP1 ABCC6 FGD4 ZNF497 BMAL2 PNMA3 LRRC46 GPR15 ST3GAL1 PPP1R14C MYO7A SLC8A2 RAP1GAP INSYN1 AUNIP SAMD14 NACAD TICRR ADIRF USH1C TGFBR3L APBA2 MPPED2 CYSRT1 F7 SHROOM1 RBFOX3 MSLN SGCA LTBP1 ZCCHC12 SPARCL1 EXD3 LIMCH1 SPOCD1 CPXM1 ASPNAT STC1 DTX1 SH3BP5 ATP10D NEK11 MAML3 CTHRC1 CAV1 BMP7 GAL3ST1 RAPGEF5 GNAO1 CABLES1 SEMA4D NPEPL1 LTC4S ALOX5 WNT9B SOX2 ABLIM2 NEB UTF1 TUBB2A CADM1 SIM2 GATAD1 ANKMY2 SSTR5 PFKFB3 PTGER3 MYO5C SCD5 FAM47E RCAN1 ARHGAP27 DBP BACH2 BGLAP CHST15 HPGD MAMDC2 CRTAC1 MTPN UNC13D LRATD1 C1QTNF5 KBTBD7 NYNRIN NPTX1 FCAMR SORCS3 CSPG5 EPAS1 MAP1A RAPGEF3 SYTL3 ITGA4 GTPBP10 SLC6A17 CFAP65 POPDC1 TMT1B SP7 ZNF615 CAMK2B KCNK1 E2F7 CDK6 VAV3 PPARGC1A TJP3 TRMT9B SLC6A16 TFPI2 AS3MT FOXC1 SLC6A6 ADGRB3 GGH UBE2H MATN2 USP51 CFAP96 ADAM23 PCDH7 CLDN16 IHO1 DHRS3 ROPN1L C1orf21 ZC3HAV1 PTPDC1 EPHX4 GABRA5 RCC1 GBP1 WNT4 ADRA2C GPC4 ATP2A3 C11orf52 PNPLA3 DHRS2 CHAC1 CLDN1 TINAGL1 NKD1 GPRC5C RUNDC3B ARRB1 ARL9 SPTLC3 ZNF532 RASL11A HMX3 STPG1 EFR3B SGCE MCAM VASH2 CCDC146 CADM2 ABCA4 MDGA1 LPAR5 IFI30 WASF2 MMP16 ANXA3 ELOVL4 LOX LRRK1 EFNB3 TPPP3 ERICH5 DOCK4 PAPLN LRP4 DNAH7 SPHK1 NTS DRC3 CPLX1 NT5E COL24A1 NAT16 TREM1 TNFRSF19 ZNF697 HECW2 MORN5 ZNF469 FGD3 ASNS TLX3 CFAP73 CCN2 HOXA13 CFAP91 CACNA1H DTX4 SAMD9L SSTR3 SPEF2 CFAP61 DLG4 HABP2 RASEF HMCN1 NDRG1 TSPAN8 ANKIB1 SFRP4 A2M GPR19 FHDC1 TANC2 HOXB9 GREM1 FANK1 TBXAS1 ADGRV1 SCTR SPAG8 CRYAA EPHA10 RDH12 SNX13 PGBD5 ARL4C SLC40A1 TRIM24 FRMD5 EFHC2 HIPK2 TSPAN13 PTGES HHIPL1 CEP85 C5AR1 LCT NMUR1 IGFL1 PHF14 LGR4 RELL1 RIC3 EDARADD TRIB1 WNT7A DEPTOR SGPP2 FNDC5 L1CAM SOX17 KIAA0040 POLE2 SNAI2 PTX3 KL CFAP119 EPB41L3 THBS1 PLAU SLC28A1 NFATC4 IL1RAP ADGRF4 MIOS DDX60 GJB2 RASAL1 NCF4 FLRT1 PHC2 IRX6 LEF1 DRC7 HORMAD2 COL4A3 ZNF93 PCYT1B CFAP157 CPNE7 CRMP1 ZBTB8B SLC13A4 ANGPTL2 THY1 LHFPL6 ACSM3 FAAH TRPV1 RASGEF1A NCAPG MYCN RGL3 GPIHBP1 BGN TMEM209 MTCL1 CRABP2 AQP1 P3H3 MAP3K5 NHSL1 TNFSF9 MYOM3 THSD4 GJB1 DBF4 ZNF354C PRRX2 ZNF165 LRRN2 TRIM2 GRAMD2A SHC3 S1PR3 MERTK NT5C1A PLA2G4C FAM171A2 AKAP9 IGSF1 ADM SLPI ARHGAP31 RORC ZNF600 UPK3B ACSS1 WNT11 TCP11L2 RSPH4A CRYM PDPN STK33 MMP10 H2AC6 WSCD1 TRPM3 PAG1 SLCO4A1 CP DNAAF11 HKDC1 TNNI2 KRT39 MFNG STC2 FZD1 TFAP2C NUP205 CYYR1 SNRNP40 FAM107A ERMP1 EXO1 CFAP46 C1S TSPYL5 WNT9A PON2 BPIFB1 RTL1 SERPINI1 PARM1 BRSK2 GSTM5 TMEM40 SCN3A FGL1 OLFML3 DSC2 DCHS1 SEMA7A DMTF1 BZW2 DNAH1 PDCD4 FAM162B SPRR3 SEMA3A MEDAG NFAT5 LRRC26 PMEPA1 INPP1 SH3BGRL2 DENND2A ENO4 STK17B MYO5B NEFH TMEM54 PHOSPHO1 PAQR5 PTPN5 DNHD1 DLX5 SP4 C1orf94 JUN GAS1 DNAI3 CPA4 CLDN10 MFSD6 MGLL TIAM1 SH3BGRL3 C1QTNF1 ATOH8 DUSP9 PARP8 NME5 GPR3 NOTCH4 CASD1 KRIT1 DKK1 CDS1 PRAM1 ATP10A NALCN SAMD10 NCCRP1 FOXE1 PRAG1 ZNF529 RCN3 FOSL1 ACSL6 PCDHB15 XK SLC34A1 ZNF502 L3MBTL4 CHN1 GABRQ LRRC9 SUSD2 ST8SIA3 SLC44A4 TRIM36 SH3GL3 PRR33 NEFL PRX SLC24A2 NPC1L1 SRGAP3 PADI2 CEACAM8 UMAD1 FMN1 NABP1 MYL9 PRSS35 BCHE TMEM221 SYNC DCBLD2 ALDH1A3 SPATA17 FHL1 ALDH3B2 HR FAM171B LRIG1 DNAAF4 CSMD2 TMEM243 CRB2 RDH10 C1GALT1 ITGA11 TMEM200B CCDC27 CYP51A1 CREB5 SLC6A3 SRPX C7orf57 RBP1 MGAT3 EPHB3 IL6 MYZAP CPN2 PYGL GNB4 RPA3 PRDM1 BOK TUBB3 BEND6 TMEM151A SMOC1 GAS6 TXLNA EXPH5 EPB41 STAC2 TMEM171 ABI3 PCDHGB7 ADTRP LAMA5 SYT6 STK32A GPBAR1 CALML4 GNG11 PAQR9 PTPRN AGT EFCC1 TMEM255B KCND2 CNTN3 PCOLCE2 LGMN KRT3 COL14A1 LRRC74B CHRM3 TRPM5 DSP RUNX2 IGSF9 SEM1 NCALD CYP4F11 FANCF S1PR5 NETO2 FLT1 DNASE2 POLR1F MYLIP SLC25A13 BEND5 PIK3CD SLC38A5 GPR176 MMP1 IFIT3 DDX60L HTATIP2 PLXNC1 TEAD2 SLC6A15 KLHL30 FOXJ1 CDC45 VCAM1 FRMD1 ADGRG2 FBLN5 FABP4 SLC18A3 SDC3 FOXA1 DYNC1I1 FRRS1L DNAAF1 MX1 PCDHB6 PDGFRB DDN SPEF1 CCNB3 NR2F1 ANO4 KRT2 MOXD1 UMODL1 ETS2 ZNF227 ABCG1 GPR37 PDK4 EPHB6 PTP4A3 TMEM139 EDN1 MC3R ANKRD22 AEBP1 TRPV4 RGS4 SARDH PCDHAC2 TNFAIP6 SMIM1 INA KCNE4 ADAM33 CFH OSR1 CXCL12 TMEM106B NRCAM TMOD1 RAB33A TMEM52B KCTD12 NECAB1 BCL11B EBF4 ACHE GFPT2 CLDN3 SLITRK5 SCNN1A SHROOM2 FAXDC2 PTCHD4 PLA2G4A EHD2 RSPH1 CACNA2D1 VWA7 TLCD2 ZDHHC22 DTNA MFSD2A NEXN LAMB1 CDCA7 SPTBN5 CACNG8 CDKN2C KIAA1549 GSG1 JAM2 TMEM45B ADAM12 AREG WDR97 PDE7B S100A4 ZNF286A DNER B4GALNT3 FOLR1 SLIT2 TMEM238 CDH8 ZNF461 SLC6A9 THRB TIMP4 JUP AIM2 ABCB1 PTGER2 FBP1 ALDH1L2 TFPI COL4A4 TBC1D30 AK5 ARHGAP28 PKHD1 MC1R MCM5 GPN2 NRP2 IQGAP2 RBM48 FLT4 CASR C3orf80 TMEM59L ERVMER34-1 KCNE3 HOXC13 IGFBP7 KCNH3 TLR2 NPPB FST TCEAL2 OLFML2A BAIAP2L2 DACT1 SLC47A2 CDCA7L VILL NCF2 OTOG FCGRT UGT8 STAC LMLN NPR3 TAL1 TENM3 ADGRL4 ENKUR C11orf87 TTYH1 LSP1 TESMIN CASP4 KCNH4 SLC12A1 COL12A1 SYT5 PENK STYK1 BCAM SH3PXD2A CEP55 TRANK1 SMKR1 FBXL2 CENPI HTR6 CCDC88B ATP6V0A4 IL20RA SHISA2 CHGA DMTN CYP26B1 CDH20 APOC1 DLX2 CALB1 CCDC150 SESN3 LRRC15 ZAR1 RIPOR3 CREB3L2 SLC39A8 WIPF1 PPP1R9A XKR8 FOXQ1 ST14 CASS4 ANXA9 MN1 NEURL1B IGSF22 PCSK9 HYDIN AKAP12 DLL1 GPT TMEFF2 GRB10 TUBB2B DOC2A CDO1 GRB7 ZGRF1 SNTB1 CTSF COCH FOXRED2 TACC3 WNK3 C6 ABCC9 GPR68 SPTB KCNV1 TGFBI ICA1 PLA1A TRPM1 MS4A8 SPON2 RPP25 RPA2 SERPINE1 CRYAB ACTG2 CLDN4 SYT1 IL1A PDE9A FAM107B CARTPT CFAP43 CFAP58 ATP8A1 CFAP107 GLCCI1 FAR2 LRRC73 DMBX1 DOCK8 CD300LG ADAMTS8 SCN5A LDHD CAMTA1 PPP1R1A OAS1 NR1H4 PID1 COBLL1 ERICH3 FSTL4 FBXO32 DNAH11 DNAJA4 IGFBP2 FXYD2 GIMAP2
Column: 12985_2024_2557_MOESM5_ESM.xlsx-B_-_WT-mock-72h_vs_KO-mock-72h-Unnamed_1

Genes (592): STYK1 ROR1 CXCL12 NPAS2 ERICH5 ACSS1 AURKA AREG SLC28A1 GATAD1 NT5C TEAD2 BRSK2 FOXE1 NEB NYNRIN FAM114A1 ABCC9 LIPG CDCA7L DNAJB13 TBC1D30 SNAP25 LIMCH1 CRB1 SRI SHISA2 IFI44 IL1A CCS NT5E MGLL EDN1 LRP1 DPP4 SVOPL SYT5 KL SLC6A15 PCSK9 ABCA5 ERICH3 FAXDC2 GNAO1 LRATD1 CYP51A1 DPYD ZNF502 SLCO4A1 LGMN SRPX ADAMTS16 KLHL14 C5AR1 DCHS1 SCUBE1 TFAP2C CCN5 KITLG SCIN SAMD14 RCAN2 SORCS3 HS3ST5 ABCA13 GAL GPR15 B3GNT5 PON2 PID1 SPOCD1 CLDN3 IGFBP2 RAPGEF5 STC2 GRB10 SH3BP4 COBLL1 TNFRSF19 FCGRT TRIM58 SLC13A4 CLDN16 KCNK1 DTNA DDX60 GPR37L1 L1CAM VCAM1 P3H3 BARX1 MMP16 CDS1 ELAPOR2 CAV1 ANXA4 DHRS2 NR2F1 LGALS3 ITGB2 PCDHB15 HSPA12A UBE2H MSLN MOXD1 POLR1F GEM PNMA8A IRX6 OCA2 C1QTNF1 RGS4 GSDME EPHB3 DEPTOR TRAF1 PLXND1 NEURL3 DTX1 DNAJA4 XKR8 PENK DTX4 PTGER2 GPC4 B3GNT3 STK32A ZNF227 APBA2 PAQR5 S1PR3 CASP4 CDK14 KLHL30 SNX31 SMIM1 GPBAR1 PRAM1 MEGF9 TRPM5 MERTK LEF1 KIAA1549 ACSL6 CDH8 KCNH4 MMP10 GPR153 PTGER3 AZIN2 RIPOR2 GFRA1 LRRN2 NFATC4 DEGS2 COL4A3 DNAH2 PGBD5 FRZB NKX2-8 ATOH8 INA TRPV4 RBM48 TMEM106B RPA3 CACNA2D1 DDX60L PDE6B DLL1 CHGA SOWAHA CRMP1 TMEM132B G0S2 ANO4 ATP6V0A4 MPPED2 CRABP2 MYO5B C6orf132 ITGB5 SLC24A2 F7 VASH2 PHOSPHO1 CALB1 PDE9A MDGA1 CCDC3 ADAMTS8 MYCN MCAM MAP1A OLFML2B ZNF75D AGPS VPS50 TMEM40 KIAA0040 BST2 PRR18 TGFBI PTPDC1 TRABD2A MARCHF3 SLC25A13 EPHB6 LRIG1 POPDC1 FOXRED2 MYO5C CNTN3 NTS SHC3 MAP3K5 MTPN ZAR1 RIMS1 SLC1A1 TBXAS1 SH3BGRL3 TNK1 PRR33 SLC7A11 CLMB BAIAP2L2 FGD3 RUNDC3B NCALD CREB3L2 OLFM4 PAPLN NOTCH4 ELOVL4 STK33 ICA1 GLCCI1 RBFOX3 CTH SLITRK5 CYYR1 AQP1 ROBO2 BZW2 TAGLN COXFA4L3 HMCN1 PAG1 SUSD5 LMCD1 FANCF PLXNA1 IHO1 GAK SPTLC3 TMEM59L SLC44A4 CDHR1 AOC3 BET1 CKAP2 KCNE4 LTC4S MYL9 EPB41 CARMIL3 TGM1 ATP10A PTGES PPP1R1A PNMA3 NALCN NRCAM WNT5A SGCE GABRQ LSP1 LOX PCYT1B RND1 SERPINA5 DCDC2 SLC12A1 COCH SLC6A12 ALDH1A3 ZC3HAV1L CDK6 KRIT1 FMN1 PLA2G4A LRRK1 SH3BP5 SFRP4 SLC39A8 FST SERPINI1 ARHGAP28 MYOM3 WIPF1 TMEM45B CFAP73 C1orf21 CTHRC1 GTF2IRD1 CFAP65 GLRA2 KCTD12 SERPINE1 TUBB3 SSTR3 ITGA6 SNX13 EDARADD USP18 EEIG1 ALDH1L2 SEM1 CISH COL24A1 ATP2B3 IQGAP2 ST8SIA1 PARD3B HMX3 COXFA4 NPPB CYP27A1 ARL9 CILP2 ETV1 AOC1 DLG2 OAS1 PCDHGB7 HOXB9 BATF3 TSPAN13 EFNB3 LTBP1 WNT10B FUCA2 DLX6 CSRP2 GABRA5 ANGPTL2 FES PNPLA3 CCNB3 SMTNL2 FOXJ1 SEMA5A USP51 LONRF3 IL6 ATF3 TMEM139 AK5 TINAGL1 TRPM6 IGSF1 NPEPL1 PTPN6 CRYAB FZD1 FRRS1L SLC40A1 CAMK2B SOX2 ACHE HTRA1 CASR PFN4 FAM171B RASEF ZNF286A ZNF615 DYNC1I1 GREM1 CDO1 SEMA3A FSTL5 SP4 PPARGC1A FAM228A KCNJ8 ABCB1 FOXA1 MAP3K8 PRAG1 SAMD9L CXCL14 PRKD1 RASGEF1A ANKMY1 TRIM24 TFPI2 C1orf115 HDAC1 TIMP4 CLDN10 ADGRG2 ABLIM2 COL5A2 LRRC10B HR AGT GATM FHDC1 ST8SIA3 CYP26B1 ETS2 CCL2 MC3R KCNH3 PARP8 WNT7A NACAD CD300LG SHROOM1 RUNX2 PRDM1 CADPS2 XK SYT8 GCNT3 MGAT3 PTGS2 FAM124A RASAL1 IFNLR1 CHAT ZNF616 TFPI TNNI2 ANKMY2 TLR2 ARHGAP31 PEX1 ZNF548 MBNL3 SARDH LMO7 ITGA4 MTERF1 EPAS1 ZNF532 FOXQ1 PGRMC1 SLC47A2 HHIPL1 DNAH11 TUBB2B MC1R HABP2 AKAP9 SLC6A3 FBLN5 FLT1 ZNF423 RASL11A CCDC102B ATP2A3 PHF14 PINLYP KLHL32 FRMD1 UMAD1 THRB NBL1 DSP IL20RA CACNG8 MIOS ABCA1 RASGRF1 C3 MSC TMEM200B UTF1 FHL1 UGT8 CYP1B1 LYPD6 WNT11 TTC6 RCN3 DENND2A CPXM1 DOCK8 SIM2 DNASE2 ERVMER34-1 PHC2 TSPYL5 TJP3 L3MBTL4 GBP1 EHD2 GGH GABRA2 KCNJ4 TRPM1 GNB4 PPP1R9A FNDC5 NPR3 EXPH5 EPHA7 PTPRB SH3BGRL2 GNG11 SPTBN5 TMEM54 CASD1 RGS9 DKK3 LEAP2 A2M ANOS1 AHR EPHA10 OSR1 KCNE3 KCND2 S1PR1 CRPPA NPC1L1 MEDAG RNF19B CDH13 ZNF606 PCDHGA1 NRP2 UPK3B ANKAR MX1 KLC3 ADGRV1 CRYM PCDH7 LURAP1L CADM1 LGI2 KCNV1 FA2H HTATIP2 SLC25A40 RHOU FBXO32 FAM107B DLX5 ANKIB1 PDE7B MIMS2 ZBTB8B C2orf72 PRX MFSD6 CPVL CDKN2C AIM2 TRANK1 HPGD TRIM36 ICAM5 ST3GAL1 SESN3 C1GALT1 FAM107A INPP1 KRT19 TAL1 ANKEF1 ZC3HAV1 MN1 SPATA17 TMEM255B ZBTB7C PCOLCE2 CDH6 ASNS ZNF536 MFSD2A ANKRD22 IFI6 ARRDC4 SLC34A1 NEFL EPB41L3 DACT1
Column: 12985_2024_2557_MOESM5_ESM.xlsx-E-WT-zika-24h_vs_KO-zika-24h-Unnamed_1

Genes (798): SEMA6D AGT PCOLCE2 DLX5 NOTCH4 NGEF GNB4 LCN2 ROPN1L SPEF2 ZNF615 MYO7A ATP8A1 SERPINE1 CTHRC1 MYOM3 INSYN1 SARDH ADGRL4 TIPE3 IHO1 TMOD1 SLC48A1 DNAH11 NCALD LONRF3 NCAPG COXFA4 MYZAP EPHX4 ATP2B3 CLMB LGI2 PKNOX2 FOXQ1 LTC4S RAP1GAP HABP2 ARL9 TBX2 JAM2 GABRQ NPPB RAPGEF3 FYB2 SCIN SLC24A2 SLC1A1 ADGRV1 SHROOM2 SNRNP40 PLCD3 SYT5 ARPP21 KRT17 ADGRB3 CCDC88B CFH TGFBI GREM1 AGPS ARC IGSF9 CCL2 DLX6 NATD1 NT5E THY1 MCAM MAP3K19 MAFA C2orf72 STK33 TBC1D2 TMEM54 LRP1 LDHD FOXJ1 AXIN2 PCDHGA1 ITGA11 KCNE3 NFAT5 EDARADD PCSK9 MGLL TLX3 RCN3 CREB3L2 PMFBP1 SUSD2 PLXND1 LAMB3 CABLES1 NKX3-2 ZNF532 ATOH8 MT1G RPA3 TREM1 CACNA2D1 CDK14 EHD2 EPHX3 ELAPOR2 KLHL14 TFAP2C IL6 SHISA2 B3GNT3 EGR3 SDS ATP6V0A4 KLHL38 MAP3K5 CDH16 SUSD6 PON2 STC2 CA12 DTX1 GPR19 C1S PCDH10 SH3BP5 CRYAB BZW2 ABCA4 DNASE2 FBLN5 CCNB3 BEND5 LIPG EPB41 STK32A SLC39A8 CBFA2T3 PCSK4 MSRB2 PNMA3 EFHC2 WNT9A HS3ST5 COCH NMUR1 PDGFRB NPEPL1 HDAC1 PNMA8A FXYD2 ESR1 SH3BGRL3 DCHS1 EYA3 FCGRT TMEM139 ALOX5 PARM1 FAM78B C1orf115 TTYH1 SSTR5 RGS4 LMCD1 CDCA7L IGLON5 CA11 SPEF1 GABRA2 VILL FCAMR SLC25A29 KLHL30 GAK OTOG MERTK PAQR5 NLGN3 ZBTB7C FAM107A CCDC146 S1PR5 LAMC2 SIPA1L1 SP4 IQGAP2 HRH1 SRPX RBP1 LGALS14 NDRG1 ANO4 HTATIP2 SERPINI1 NRCAM LRRK1 ARHGAP30 OLFML3 TEAD2 MSLN CDH8 VCAM1 FCGR1A SMOC1 AKAP5 CFAP73 FOXC2 DNER TMEM45B FAM114A1 ANKAR DNAH1 PRKD1 PHC2 IRX6 DUSP9 CNTN3 C7orf57 DUSP2 C1orf21 NR2F1 SHROOM1 ANKRD1 SMKR1 KCNV1 ARHGAP31 MMP10 VASH2 PIK3C2B CDO1 ABCA8 TFPI2 FAM171A2 GABRA5 ITGA4 IFNLR1 TNNI2 NALCN DSC2 CDHR1 RHPN1 CAPN8 SESN3 TNFRSF25 KCNK1 RPA2 WSCD1 GATAD1 RORC KIAA1549 BET1 KRIT1 SLC25A43 ADGRG2 RAPGEF5 KCND2 TGFBR3L CASS4 PFKFB3 POLE2 FNDC5 BCAM FUT1 SEMA3A CLDN12 EFCC1 MMP1 HLA-DMB KCNH3 TUBB3 NSD2 BST2 BAIAP2L2 CILP2 ZCCHC12 NEB ADAMTSL4 FOXC1 EBF4 PRRX2 CRABP2 ZNF536 B3GNT5 CCDC150 DDX60 TRMT9B TMEM238 PCK2 PDE9A CREB3L3 MYCN GPR37L1 ST14 ITGB2 KLHL32 MAP1A DLL1 GAL3ST1 COBLL1 FOXRED2 EGR4 OSR1 ASNS RASAL1 SH3PXD2A SNX13 SIM2 ALS2CL SMIM1 MOXD1 C1GALT1 FABP4 ANKMY2 DRC9 ACSL6 WNT7A DACT1 SAMD14 SLC34A1 KCNH4 OCIAD2 MYO5C CLDN16 CRMP1 CADM2 ZNF461 FBXO32 SNX31 ADAMTS8 KHDRBS3 VAV1 GPR153 DNAAF11 RHOV PRX ERICH5 DLX2 APCDD1 MRAP2 PLPPR4 LRRN2 PENK TSPAN13 SLC40A1 SGCE CYP27A1 SCN5A SAMD12 SERPINA2 MTERF1 RASGRF1 EPCAM HRK SPOCD1 GPRC5C MCHR1 SLC47A2 DBF4 TG ADIRF PDE7B SLC6A17 MYOZ3 BATF3 CRYAA DKK1 CADM1 FOXE1 ROBO2 PTPRB GLCCI1 CFAP43 PAG1 G0S2 AKAP7 PRSS35 UMODL1 DDX60L TRPV1 RIC3 ST3GAL1 H2BC18 ARL4C DHRS3 NFATC4 PHF14 SLPI IGSF1 JUP MMP13 TMEM200B ANXA9 ZC3HAV1L CSMD2 GNAO1 C6orf132 NME9 AQP1 RASSF6 DMBX1 CCN2 CCDC3 ICA1 EXD3 PLA1A ANKIB1 TMEM106B MX1 CPA4 LTBP1 MAMDC2 SLC12A1 VPS50 EFNB3 SRI TTC6 FAM47E CYYR1 INPP1 LRRC73 FGD3 NPAS2 TMEM255B HOXA13 CDK6 PLB1 ANOS1 FOS CDS1 HTR6 MBNL3 ERVMER34-1 ABI3 IL1RAP GAS6 NACAD ZC3HAV1 ADRA2C SERTM1 IGFBP2 C1QTNF1 CACNG8 GULP1 LSP1 CRABP1 ETV1 ECSCR ARL11 COL4A4 XKR8 NEK11 DTX4 IL20RA TCF15 CASR SMAD6 TNFRSF19 DCDC2 NPC1L1 TMEM209 IFNL1 CHGA MADCAM1 MYL9 ALDH1L2 RSPH4A RGCC SNTB1 LGALS3 VXN KL MTPN ST8SIA1 RDH12 PDCD4 TSPAN7 PAPLN S1PR3 PCDHAC2 TIMP4 TOB1 BCHE PTCH1 MN1 H2BC5 CRTAC1 LCORL PRDM1 DHRS2 PLXDC2 USP51 TPPP3 SLC25A40 CDCA7 RASEF CRPPA TGFB3 TRABD2A DNAJA4 POPDC1 HMCN1 HKDC1 TMEM14A COL4A3 CEP85 GLI1 PCDHGB7 DMTF1 SOX17 ODAD3 ABCC9 SPTLC3 PARP8 NDUFB3 RUNDC3B SLC6A6 KITLG DES LCT RCC1 RAB42 MMP16 ZNF296 HERC5 TAL1 PIERCE1 IGSF22 HCN4 ACSS1 DLG4 TENT5C SEM1 MATN2 NRP2 CASD1 B4GALNT3 TLR2 LGMN RCAN2 TBXAS1 C3 THBS1 WIPF1 NEURL1B CAV1 NR4A3 FANCF GAS1 TUBB2B CDH10 PDZK1 UNC80 PAQR9 GUCY2C HSD11B1 GTPBP10 TAMALIN TRPV4 THSD1 UPK3B GPC4 CHN1 UGT8 TSPYL5 FRMD1 DOCK8 OAS1 CLDN10 SLC38A5 SOX2 TMEM59L MAL FMN1 SLC6A16 ZNF227 CFAP91 HMX3 MIOS EPHB6 PTP4A3 KCNE4 IFITM10 CAMKK1 LAMA2 MYLIP SEMA5A EPHA7 MPPED2 TLCD2 PTGES CSPG5 AKAP9 ADGRF5 DMTN TMEM243 DTNA APBA2 ATP2A3 ADPRHL1 PLA2G4A JAG1 PRR18 CHCHD7 TACC3 CDH6 PNPLA3 ELK3 ATP10A RASGEF1A MC3R EXPH5 CABP7 CRYM GJB2 TFPI ZNF467 NUP205 SLC28A1 PEX1 SAMD9L PLPP7 DNAAF1 LRATD1 ANKEF1 TSPAN8 DEPTOR KCNJ8 NYNRIN TRPV3 MRGPRF TIMP3 PTGER3 BNC2 AK5 MYADML2 SLC25A13 PDK4 PTPRN DRC10 LRP4 DNTT MSC RAB33A FLT1 ANKRD22 TNFAIP6 MFNG LAMA5 CCDC40 LRIG1 MFSD6 NTS PIK3CD HR PPP1R14C GCK ZDHHC22 CPEB3 PCDH7 C11orf87 TRPM5 DDTL XK ADAM33 FAM162B A2M PTGER2 L1CAM BARX1 ABLIM2 PRR33 PCYT1B CALB1 HECW2 GPR15 MDGA1 LRRC46 P3H2 SYT8 KCTD12 PCSK2 CFAP57 GSTM5 TINAGL1 EPHA10 PTPDC1 CD300LG CFB EPB41L3 PLCXD2 RBM48 MAB21L3 SSTR3 HHIPL1 DNAAF4 MEDAG E2F7 LRRC9 SEZ6L2 TMEM52B STYK1 AOC1 FLVCR2 EPHB3 ZAR1 GPIHBP1 FUCA2 WNT9B LRRC10B TGM1 MYO5B TJP3 ST8SIA3 FOXA1 RASL11A COXFA4L3 DENND2A CXCL12 UNC5B GATM CLDN3 ZNF286A SLCO4A1 THRB CRB2 CPXM1 ARSG SRSF4 ZBTB8B CSRP2 ATP10D PPP1R9A ANO2 TRIM2 FAXDC2 GSDME SIGLEC10 C6orf141 ARMH1 CYP51A1 POLR1F L3MBTL4 ARHGAP9 F7 CGNL1 CTSH FAM110C LOX SEZ6 WNK3 DSP SORCS3 FHL1 BARD1 GNG11 PTPN5 HPN TMEM40 NOD2 GGH ABCB1 ANGPTL2 DOCK4 AMBP KRT19 GBP1 MYO1G SLC44A4 NPR3 DUSP15 PHOSPHO1 COL12A1 ALDH1A3 TEKT2 RGS9 CPNE7 B3GALT5 SLC8A2 TRIM24 COL24A1 PYGL SIX3 USH1C UBE2H CACNA1H CYP26B1 PIANP GPR68 CCDC110 UMAD1 RBFOX3 PGBD5 SLC6A3 LEF1 SLITRK5 FZD1 DNAH2 S100A4
Column: 12985_2024_2557_MOESM5_ESM.xlsx-F-WT-zika-72h_vs_KO-zika-72h-Unnamed_1

Genes (39): IL1A AOC3 PMAIP1 KLF4 KCNK5 TNFAIP3 EGR2 SLC1A3 ATF3 MFSD2A ITGB8 CCL2 ALOXE3 MAP3K8 CCN2 CXCL10 PTGS2 IFI44 HOXB9 RND1 G0S2 STC2 SLC25A25 ISG15 TRAF1 EGR1 SLC6A12 FOS CHAC1 DUSP4 NEURL3 SLC6A15 FOSL1 TRIB3 GADD45A MAFF EGR3 IFIT1 DUSP1
Column: 12985_2024_2557_MOESM5_ESM.xlsx-I_-_WT-mock-24h_vs_WT-zika-24h-Unnamed_1

Genes (106): PMAIP1 ISG15 BTG2 IFIT1 HOXB9 ATF3 PIK3IP1 RNF151 HPN NEURL3 GFPT2 MYBPC2 IL6 PCDHB6 SCNN1B EGR4 RUNX3 MARCHF4 ST14 KRT17 TRAF1 HERC5 TBX2 NGFR CXCL1 CHAC1 TLE4 IFIT3 GPIHBP1 NFKBIA MSC SLC1A3 IGSF9 TBXAS1 OASL ZNF165 SLC6A3 STAC MAP3K8 EGR3 RNASE10 SLC43A3 IFIT2 TMEM72 LURAP1L EFHD1 NOCT IGFBP4 MYO1G RORC RGS2 UPK3B BCAM ABTB3 S1PR1 MMP1 TNFAIP3 TIFA PTGS2 SLC5A9 USP18 SLC34A1 CRISPLD2 ROPN1L NEFM CCL2 CXCL2 INSM2 CXCL10 CLSTN2 MMP10 DDX60 IFNL1 LDHD G0S2 SLC6A12 DTX4 CCN2 MX1 MMP9 RTL1 STC2 GADD45A LAMB3 PPP1R15A IGFBP5 ETV4 IFI44 RND1 OAS2 AEBP1 FOS KLF4 STX11 IL12A ALOXE3 NEDD9 TNFAIP6 POLN HERC6 MDGA1 IL1A SLC17A4 CXCL8 MFSD2A DDIT3
Column: 12985_2024_2557_MOESM5_ESM.xlsx-J_-_WT-mock-72h_vs_WT-zika-72h-Unnamed_1

Genes (10): EGR1 EGR3 NEURL3 EGR2 ITIH4 FOS CYP27A1 HOXB9 ATF3 IL1A
Column: 12985_2024_2557_MOESM5_ESM.xlsx-M_-_KO-mock-24h_vs_KO-zika-24h-Unnamed_1

Genes (316): FUT1 BCAT1 FOXC2 RHOV KCNH1 ST14 ROPN1L IER2 NABP1 ARC TIAM1 NKX3-1 NAAA SPHK1 TAMALIN ISG20 NEXN RNASE10 SCNN1G STX11 TG GADD45B PIM1 SNAI2 GEM DUSP4 LRFN5 BCAM FAXDC2 CYLD KRT3 MYO1G TBX2 GJB1 IER5 ERRFI1 HBEGF MDGA1 CXCL8 HIC1 EOMES IGLON5 IL1A CPA4 BEAN1 INSM2 DRC2 KLF10 ULBP3 IL6 GADD45A BAIAP2 PLK3 ISG15 IL12A ADAMTS16 PKHD1 CCDC80 HOXB9 CHST11 ZC3HAV1 ETS2 SHISA2 SMTNL2 TRIB3 UNC5B RSAD2 CXCL1 CCND1 NEDD9 RASSF5 G0S2 NFIL3 KHDRBS3 NEFL ENO4 LURAP1L ICAM1 BACH2 PTCH2 SLC25A25 SLC43A3 CITED4 ZFP36 SYCE3 LPXN EGR2 APOH KRT17 CYS1 SLC1A3 MYO7A CXCL2 MAB21L3 IGFL1 PMAIP1 GFPT2 SP140 PINLYP IFI44 HK3 CDH10 CFI IFIH1 ADGRA2 RUNX3 SOX8 NR4A3 NEFH SDS IFIT2 LAMB3 TMEM72 NEFM SPTBN5 FAM43A GLI1 FBXO2 SPEF2 SLCO5A1 ABTB3 CPN2 MGAM ZSWIM6 KLHL14 RSPH1 CCDC180 LRRC74B PTGS2 ING1 CCL2 MAP3K19 ARAP2 EGR3 SLC6A15 FYN FAM131B CD83 CFAP65 BCL6 GJC2 ELFN1 MAP7D2 IFIT1 EDN1 DNAI3 IL23A AZIN2 FANK1 NOD2 ARPP21 RELB MYZAP CCN2 PLAU PLEKHA4 UAP1 KLRG2 NPTX1 PTGER4 GUCY2C GBX2 PCK1 DNAAF1 TIFA SPEF1 ZBTB7C FAP CFAP57 GPIHBP1 RSPH6A RND1 CHST15 NRARP IFIT3 AREG EMP1 TMEM200A PPP1R15A MDH1B PLA2G4C MFSD2A HES2 ANO2 RASGEF1B C1orf94 AOC2 DNHD1 PALM2AKAP2 ADAM12 ZNF469 SOX9 CXCL10 CPNE7 DDX60 DLGAP3 ERICH6 MMP1 COL11A2 ADRB2 FXYD2 SLC34A1 DTX1 MARCHF4 NEURL3 SYT6 CORO2B DDIT4L MAFF SOCS1 FYB2 TNFAIP6 ZNF703 CHADL SOCS2 TNFSF15 CRELD2 DUSP2 CIMIP2C TENT5C NRP2 TNFSF9 LRRC15 RGS2 ACKR1 SEMA3A CFAP73 ZBTB10 NR1H4 HCN4 MMP10 SLC6A12 CHAC1 DDIT3 CFAP61 ZNF296 NES ADPRHL1 CLDN4 HES4 SERPINE1 HS3ST5 PKNOX2 HERC6 TNFAIP3 ABCG1 PCDH10 DUSP1 STAC IFNL1 FCGR1A VCAM1 HIVEP2 NGFR PNP HSD11B1 BDKRB1 ARHGAP30 ICAM5 VGF RDH12 MARCHF1 TRAF1 NFKBIA FRMD6 TRPV1 MAP3K8 FOSL1 CCDC146 EGR1 AOC3 ALOXE3 BMP2 CDC42BPG RIGI LDHD EPAS1 ATF3 KLF4 USP18 S1PR1 OXTR C3 DHRS2 RUNX2 EGR4 WNT11 OASL RORC PDE6B SLC6A13 C6 LAMC2 TLE4 IFRD1 PTX3 DDC HERC5 BTG2 FAM171B WNT7B RTL1 NOCT TRANK1 TAF4B CSMD2 ACHE BCL11B VXN PRX OAS2 HEATR9 SMIM5 PTPRD FOS BCL2L11
Column: 12985_2024_2557_MOESM5_ESM.xlsx-N_-_KO-mock-72h_vs_KO-zika-72h-Unnamed_1

Genes (192): TRIM48 KPNB1 PRKCD STAT2 HLA-DRB3 UBB KPNA1 TRIM10 NUP153 USP18 TRIM8 HLA-G EIF4E NUP160 MT2A IFNG HLA-DQA1 NUP210 IFNA14 HLA-F VCAM1 RIGI CD44 IFNA21 CAMK2D UBC JAK1 HLA-A MID1 NUP37 OAS1 IFIT2 PLCG1 EGR1 SUMO1 RANBP2 PTPN1 RAE1 EIF4A1 TRIM29 TRIM62 IFNB1 EIF2AK2 MAPK3 IFNA2 IFNGR1 GBP3 NUP42 NUP54 IFITM3 IFNA1 NUP43 HLA-DRB4 RSAD2 HLA-E UBA52 SOCS1 IFIT1 NUP107 TRIM22 STAT1 PIAS1 KPNA3 TRIM34 UBE2E1 IRF2 IRF7 NUP88 TRIM2 PPM1B SOCS3 GBP6 GBP7 TRIM38 BST2 IFNGR2 NUP50 NUP214 NUP188 IFITM2 PIN1 IRF5 IFNA6 TRIM35 IFI35 IFNA17 SP100 IRF4 FCGR1A IRF8 EIF4E3 OASL IRF3 GBP5 TYK2 HLA-DPA1 TRIM45 IFNA7 KPNA4 IFITM1 TRIM25 NUP133 UBE2L6 CAMK2G CAMK2B POM121 GBP1 IFNA8 IFNAR1 NEDD4 EIF4G2 IRF9 EIF4G3 HLA-B JAK2 PTAFR HLA-DRB1 TRIM26 CAMK2A ISG20 HLA-C XAF1 EIF4G1 HLA-DQB1 IRF6 FLNB TRIM3 OAS2 PML ISG15 IFI30 NUP93 IRF1 TRIM31 NCAM1 IFNAR2 EIF4A3 ADAR MX2 PTPN2 ICAM1 HLA-DQA2 IFNA4 NUP85 PTPN6 HLA-DPB1 GBP4 HERC5 TPR IFI6 GBP2 SEH1L B2M OAS3 IFNA16 IFIT3 TRIM68 MX1 RNASEL KPNA7 SAMHD1 UBA7 TRIM17 RPS27A HLA-DRB5 NUP155 IFNA5 PSMB8 TRIM6 NUP205 TRIM46 NUP98 EIF4E2 HLA-DQB2 KPNA2 HLA-DRA KPNA5 PTPN11 AAAS TRIM14 NUP62 IP6K2 IFI27 NUP35 TRIM5 NUP58 UBE2N EIF4A2 ARIH1 CIITA TRIM21 IFNA10
Column: 12985_2024_2557_MOESM6_ESM.xlsx-A-Interferon_Signaling_Gene_Set-Table_S3A_-_Interferon_Signaling_Gene_Set

Genes (8): CAMK2B MX1 OAS1 EGR1 BST2 VCAM1 IFI6 GBP1
Column: 12985_2024_2557_MOESM6_ESM.xlsx-B_-_WT-mock-24h_vs_KO-mock-24h-Unnamed_1

Genes (11): IFI30 MX1 TRIM2 OAS1 IFIT3 NUP205 VCAM1 GBP1 BST2 USP18 CAMK2B
Column: 12985_2024_2557_MOESM6_ESM.xlsx-C_-_WT-mock-72h_vs_KO-mock-72h-Unnamed_1

Genes (9): PTPN6 CAMK2B GBP1 BST2 USP18 MX1 OAS1 VCAM1 IFI6
Column: 12985_2024_2557_MOESM6_ESM.xlsx-D-WT-zika-24h_vs_KO-zika-24h-Unnamed_1

Genes (9): GBP1 TRIM2 HERC5 VCAM1 OAS1 MX1 NUP205 BST2 FCGR1A
Column: 12985_2024_2557_MOESM6_ESM.xlsx-E-WT-zika-72h_vs_KO-zika-72h-Unnamed_1

Genes (9): USP18 OASL IFIT2 ISG15 OAS2 IFIT3 HERC5 MX1 IFIT1
Column: 12985_2024_2557_MOESM6_ESM.xlsx-G_-_WT-mock-72h_vs_WT-zika-72h-Unnamed_1

Genes (14): ISG15 SOCS1 OAS2 IFIT3 ISG20 ICAM1 VCAM1 EGR1 OASL FCGR1A HERC5 RSAD2 IFIT1 USP18
Column: 12985_2024_2557_MOESM6_ESM.xlsx-I_-_KO-mock-72h_vs_KO-zika-72h-Unnamed_1

Paper: PMC11549788
